Paper: PMC7514701
Gene lists read by software from the paper's tables and supplementary files (Rummagene). Names were converted to human gene symbols, whatever the organism studied; row order is not kept.

Column: entropy-21-00220.nxml--Stream
Caption: **Table 5**  Thermodynamic parameters of ammonia–water streamsK1K2K3K4K5K6K7K8K9K10K11K12K13
Genes (7): KRT1, KRT9, KRT5, KRT3, KRT4, KRT7, KRT10
